Paper: PMC5940770 (part 26 of 49)
Gene lists read by software from the paper's tables and supplementary files (Rummagene). Names were converted to human gene symbols, whatever the organism studied; row order is not kept.

Column: 41598_2018_25357_MOESM4_ESM.xlsx-Pathway_database-Unnamed_159
Caption: we queried the induced DE genes in the MSigDB database32. Nine of the top 1**5**  Supplementary table 5
Genes (240): ELF4 SLC4A11 ELN ITGA2B ING2 HTR2A RIT1 SEC61A1 TSSK2 SCN2B SIK1 RPS4X TP63 PICK1 CEP290 STAT3 IFITM3 CCR4 GNAS NEK6 PRKACG RINT1 LASP1 TSC1 MAP3K3 CCN5 PLD1 IKZF3 RAD21 PROZ RAB3GAP2 PROKR1 FCGR1A MAPK4 RAB7A TPD52L1 INTS3 SPACA3 FADS1 L2HGDH RRAGB LCN1 RPL29 SMAD3 IL21 KRT18 ELP4 HPX RPS5 XDH GSC2 HIP1 MKNK1 SORD EPC1 CUL1 SKA1 RYR3 WASF2 EIF5A VCAM1 MEP1B RASSF9 SNCA PSMD10 SRSF6 MED13 USP12 NPR1 HSD17B14 FZD10 SEC23IP EGLN1 OR2T3 PHF12 MAP3K13 PDGFC CDK8 RAB27B NOTCH4 HK2 VAMP3 SYNRG CELSR1 EDN1 RHOA SDHC CACNA1D WNT7A RNF34 TMPRSS6 CDC16 KLRG1 ERG NUDT4 COMMD7 MAPKAPK3 SMAP1 HADH PITPNA CCR9 MAP2K7 HNF4A MAP3K4 RPS6KA3 CFLAR POMT1 SDS CEL GPX3 SERPINB9 PNMA1 GCM1 MYF6 EIF4G3 DNAI2 GOLGB1 CDK11A NAP1L2 HERC5 CRABP2 HDAC11 BAMBI ATXN10 LRPPRC CLEC7A CDC42BPG ITGB1 RELA NR6A1 CNTN4 TIMELESS PER1 MYO18B EBI3 EFNB3 CMKLR1 GLI3 SLC25A10 HTR5A PNPLA3 GUCY1A2 PRDX5 LDB1 SLC25A31 EDNRA PTPN1 SRGN GALR1 RNASE2 KCNJ6 CCT7 INHBA MTHFD2 EIF2B5 MCM7 SST BUD31 CPSF3 GHRL SAMD4A H4C5 KCNH2 RIPK3 SNX3 RAN GJB2 TPR SNAPC3 RNPS1 FGF9 TBX1 HSD3B1 IL20 RHOH HDAC6 NAB2 ORMDL1 RAB2A XRCC3 RPS18 PPARGC1A CLOCK ZNF12 VPS4A CLTA KATNA1 KLF5 TLR6 EI24 GABPB2 PMCH EID2 MIS12 TRIM37 PLCB2 NUP43 MAST1 NUP62 SLC15A1 GFER NR5A1 TEAD3 HTR2B RALA SLC39A10 REV1 NDUFS2 HEY1 QRFP LY6D CEACAM6 CDC42EP2 EMP1 PRKCA PI4K2A DBNL PTK2 FCRL2 CUL4A KCNQ3 LAX1 U2AF2 RCN1 ADGRF5 EP300 IL1A CD40LG ATP5MC1 SCTR GPR25 HIPK3 ARFIP2 FGF12 SUPT5H TRIB2 IL4 RPS17 UBP1 TNIP1

Column: 41598_2018_25357_MOESM4_ESM.xlsx-Pathway_database-Unnamed_160
Caption: we queried the induced DE genes in the MSigDB database32. Nine of the top 1**5**  Supplementary table 5
Genes (238): H4C6 PEX14 GFI1 ERN1 GFPT2 SERPINF1 IL1B OR2T33 LCP2 MAP3K10 SKA2 MCM8 RPS6 ERC1 NBN NSRP1 CACNA1E CHRM1 MFNG TRIM27 VCL GIPR NUP107 SPAM1 MED14 FZD2 CDC42EP5 HSD3B7 COL4A3 PLCB3 SLC25A10 MKNK2 HOXB13 RERG INTS4 LGI1 PLPP1 RCN2 TNF GUCY1A1 CD276 GLRA1 CEACAM8 TESMIN GNB1 CENPE CCN6 CDK9 NIM1K PTBP3 RPA1 HDAC2 RFT1 KMT2A DDAH1 RPL3 LGTN EIF5A CCR5 RPS6KA6 GTF2H1 HSD17B6 HEXIM1 RANBP1 CLIC1 HEY2 PKMYT1 UBE2D1 PROKR2 RRAGC LMTK2 TOP2A RAB28 TIPIN MAP3K5 IL6 ELK1 PNOC CUL2 ELF3 EPHA5 ARG1 FADS2 IRF1 HIPK3 SLC25A4 KCNK1 UIMC1 HINT1 IFNK MAPK6 CHEK2 PHF21A DNAJB9 SARS2 RAB30 CDC20 TRIM24 OSTC PI4KA TCF3 RIC8B MS4A2 PRKCE TRIM63 RPS4Y1 EGLN2 PRICKLE1 TEAD4 RIT2 POLR1H HTR6 XRCC4 RFC3 RANBP2 KRAS CREBZF ITGA4 WWP1 WNK1 SEC62 ATXN2 VEGFD RALB RPS18 TRIB3 RNASE3 GALR2 PAX8 LTBP2 CRIM1 UPF3B PXN STEAP2 MYNN NAP1L3 CUL5 EIF1 SMAP2 PNPLA8 PROC TAMM41 XAF1 KHDRBS1 EDN2 SLC39A2 CDC42EP2 RAC1 FGB RNF4 ING4 SAC3D1 CNTN6 PDGFD SLC25A31 ATP5MC2 PLCG1 RNF14 MYO1A KNG1 JAK1 PLD2 GATA1 RPL24 SNX4 HTRA1 SDHD EGF KCNQ5 PRKAR1A PSMD11 CNTFR USP13 TRIM22 MAP3K7 MAPKAPK5 RHOF TSSK3 ENO1 SRSF7 TACSTD2 GPX1 SEC61A2 MAST2 QRFPR EIF4H SMC1A SUDS3 OPRL1 TLR7 IL22RA2 GSS HADHA CHAF1A SLC25A15 INTS11 CDK11B FGF16 EMD SLC4A2 NDUFS3 EP300 SSTR1 KCNH3 HK3 OR4F5 NUP50 CLTC EDN1 TRAF2 SLC15A2 IL21R NPAS2 IL4 LDHD HMGB1 SIK2 SNAPC4 MAP3K2 EN1 WIPF1 ZNF136 GSC2 PTK2B RAB29 GPR3 LYVE1 RAE1 NR6A1 CDIP1 BAX PPT1 TPP1 STRN4 EGLN1 ADGRA1 CD80 HTR2C

Column: 41598_2018_25357_MOESM4_ESM.xlsx-Pathway_database-Unnamed_161
Caption: we queried the induced DE genes in the MSigDB database32. Nine of the top 1**5**  Supplementary table 5
Genes (237): PLCB4 MIS12 INHBA RAC2 PLPP3 RXRA MAPK7 SLC25A15 RRAS RND3 CDK12 SNAPC5 BCAM EGFR LETM1 SARS2 KRT1 SLC39A3 SRSF9 SELENOS SLC17A2 RASGRP1 GALR3 HTR4 HYAL1 CCR6 PRIM1 SUMO1 CHRM1 HADHB UBE2N EEF1E1 ENTPD1 COL10A1 MATK TAP2 CRMP1 NAP1L4 NRF1 RANGAP1 TSPYL2 PYY TECR SMURF1 DNALI1 CXCR4 CENPF FZD3 NUP54 CD28 RANBP2 EPHA8 TEF STX16 ZNF138 MAP3K11 HRK SLC8A1 TOP3A CDK11A WNK2 IGSF6 RPL11 GSTM3 NUAK2 CRYAA GNB2 RPAIN TRAF6 PIAS4 ST3GAL2 CPSF6 LIN7A GTF2H4 EIF1B PRUNE2 SASS6 IFNL1 STX1B PLD3 MED16 HMGB1 CHAF1B NMUR2 CLIC3 TLR8 VIL1 LPA GGCX CDC23 L1CAM MUL1 RINT1 EDN3 PDGFRA SSTR2 KCNH4 RPN1 FCGR2B HDAC3 CD81 RAB9A YBX1 MAP3K8 MAP3K6 RICTOR PSMD12 NDUFS4 PI4KB PCBD2 KIF11 LILRB2 SEPSECS HRAS MAP3K3 ITGB1 WWP2 PXN NUP133 PHB1 C3 MYOD1 SLC25A4 CHRM2 HIRA EML2 ATP5MC3 SEC61B USP14 TRIM9 CCRL2 GPR31 GLA HTR7 TFAP2A SORL1 SIK3 UCP3 XRCC6 NLK MYL2 INTS5 IL22 POMC IRF2 ARG2 TSSK4 ERCC2 RPS7 SPHK1 TNFRSF1A LHX1 RAC1 RHOJ HIP1 EPAS1 DDAH2 SLC1A1 PLXNA1 CACNA1F H4C8 SLC25A5 TPP2 WNT5A ERN2 NRIP1 TAS1R1 PRKAR1B ERC1 P4HA1 SFRP1 GATA4 MYO1C RAB31 RNASE6 GLRB MNAT1 FGF17 FIZ1 TRIM32 HSD3B1 RGS3 TOP2B RNF41 COL4A4 NCOA6 RAB2A HTR3A OR2T34 PLPP1 RPS5 OR4F6 PKN3 KCNS1 SEC63 GFI1B GSN HCFC1 KCNK10 JUN AURKC EGR1 FGF20 ILF2 FAR1 CNPY3 CENPC SLC27A2 MIA EGLN2 P2RY2 ADGRA2 CELSR1 ENG RPL30 IL2 PROS1 MAPT CUL3 IL9 CNTN4 MADCAM1 ELK3 RPL13 RCVRN PSEN1 RAN HEXIM2 EIF5 GUCY1B1 TRO LYST VDR HSP90AA1 HMOX1 CDC42EP5 RPL26

Column: 41598_2018_25357_MOESM4_ESM.xlsx-Pathway_database-Unnamed_162
Caption: we queried the induced DE genes in the MSigDB database32. Nine of the top 1**5**  Supplementary table 5
Genes (241): ZNF14 LAMA1 RSF1 NR4A3 GLP1R H1-7 KIF15 C3AR1 OR4K1 CRABP2 CENPE MAEA IL21 GNRH1 PPARD EPGN PNKP CDK11B RPN2 RHOT1 EDNRA ATP5PF RPS8 SLC27A5 TPD52L1 PTAFR KCNH5 DDX54 TFAP2B HRK FZD4 EPC1 OR2T4 SLC39A4 HRH1 YARS1 SUPT4H1 PLD1 HTR3B CR1 HTR5A MYO3A EIF2B2 GATA6 ARHGAP4 MAX PPBP CDK14 ERCC3 RAF1 TRIP11 NUDT21 PRIM2 TGS1 ENG RAP2B H3-3A P4HB PML EIF2A CRADD CHRNA7 ADGRA3 FGF21 CD2AP CXCL8 SLC27A2 HDAC4 MED17 NSD1 GMPPA PRKAR2A GPR32 HOXA11 CACNA1G MERTK MADD KCNIP2 LMAN1 RB1 REPS2 RIC8B RANGAP1 ZNF473 SSB SSTR3 FGF18 NNT SLC25A5 CCR7 IRF3 MAPK8 LONP1 WNK3 FYB1 SCG5 CYCS PMCH ERO1A PLXNA2 CDC26 SELENOS NCOA6 SLC17A7 CRX GNB3 MAP3K7 LHX6 KCNK15 STK11 H4C9 UPF1 RNF6 VWF HAO1 HCFC2 MAPK1 LALBA SFTPD P2RY4 DNMT3A RPL31 RASGRP2 M6PR MAP3K20 TFAP4 TGFB1 ILF3 IL3 KCNS3 MAP3K6 RPS6KA4 NUP62 SH3GLB1 HSP90AB1 IL22RA1 MYNN RAC1 REEP1 RPL14 GYS2 ATP23 CDK11A TRAF7 SPACA3 SNRPB ST3GAL5 RIPK1 SLC25A6 NRIP1 TAS1R2 VHL GTF3C2 IRF2 SEC61G RXRB RPL12 CLIC5 BCAP31 PTEN CDC20 ERCC2 RNASEH1 RAB30 RAB33A CHRM1 RPS29 EGFR INHA TSSK6 MMP10 PSMD13 UQCR10 ELL3 UBR3 MTIF2 RPS6 EPHB2 IK HSP90B1 ITGB3 UQCRB SLC1A2 STX18 LTB4R SKP2 EIF5A MYD88 SMURF2 FAR2 TLR9 IDE QRFP PLPP3 SMC1A HMOX2 AVPR1A SLCO1A2 SMG1 SYN1 CHRM3 INTS6 SLC17A3 RPS19 RPL26L1 GLI1 CUL4A CRYAB RABL2A MYOG HSPB1 RPA1 TSG101 JUP GAST COL11A1 MAP3K12 PHF12 HIP1 PHF5A USP15 PIGA NDUFS7 NCOR1 CD151 CEP290 FCGR3A TRIP12 HSD3B7 TOPORS EID2 EP300 CNTN6 NUP160 PSEN2 EHF SIAH2 RAC2 PDGFRB CENPU CHM

Column: 41598_2018_25357_MOESM4_ESM.xlsx-Pathway_database-Unnamed_163
Caption: we queried the induced DE genes in the MSigDB database32. Nine of the top 1**5**  Supplementary table 5
Genes (227): PTX3 ITGB7 CDC27 RCC2 VPS72 SNRPD3 RHOT2 EDNRB CREB5 USP16 SAR1B PCDH15 SYNCRIP CEP57 CD37 YBX2 IRF7 OR2T5 GABARAP C5 POU2F1 CHRM4 RAC3 EPM2A MALT1 IDI1 SLC1A3 GMPPB PPY PLXNA3 SNF8 ERCC5 INTS7 CDK12 SMC1A SPTBN2 YBX3 SLC17A4 MAPK3 TIMM17A RPL34 SEPHS1 CSDE1 EVPL GTF3C6 CDK11B PLPP2 PRKCG SPCS1 UBA3 UQCRC1 PRKCA PSMD14 RNASEH2A MYO6 RAB31 PHF21A NDFIP1 EGR4 RERG HDAC1 LASP1 HTR3A CYFIP1 WAS SLC25A6 THRAP3 SYN2 RPS7 ZP2 OR4K13 IGFALS SMG1 DEDD2 H4C11 CDK2 CIAO1 GNA15 LIMK1 SLC27A6 TTN PTH NRP1 HSPA1B LMAN2L PRKAR2B EPHB4 RYBP GPR34 ELP2 INHBA HDAC5 NOX1 FOXO1 LTF CLN3 KCNH6 SUPT5H SHH GNB4 CENPF WNK4 IFNA2 HSPB1 TPX2 LY86 MEX3B PTGER3 INSL3 SSTR4 HSP90B1 QRFPR PPIA RGN COL12A1 MMP13 SIGIRR PLAGL1 RAB35 RPAIN HIPK3 ERCC2 SERGEF IL27 GLI2 EID1 MNAT1 FIBP CREB1 TIAM2 LBP EIF2AK1 LRPPRC GPR176 ATP5PO HCLS1 RABL2B UBA1 SLC27A5 KIF22 MTIF3 HTR6 PCMT1 FZD5 CDC23 TMSB4Y FASN GCG PFN1 TFAP2C ERCC6 NUFIP1 RPS6KA5 RERE UQCR11 ERCC3 CCR8 ENG INA RBX1 EIF2B4 MED18 SLCO1B1 CD160 SOD1 PLIN3 NSD1 RGS18 SLC18A2 PIGB SNRK AVPR1B STX1A MAPK9 CACNA1H ST3GAL6 NDUFS8 CHRM2 KCNK17 RPS27A MAP3K13 ZNF140 EPB41 KCNJ1 NDUFS4 RIPK2 RAP1A VAPB TAS1R3 PNLIP IL22RA2 RPS3A COL10A1 FYRD1 HAO2 CHRNA1 SLC39A5 ELP1 MECOM MAL NUP205 ELANE UBE2N ING2 RPL15 MAP3K8 NCOR2 HOXA4 MAP3K20 LAMB1 TRIP4 SMC3 NUP85 RPS19 TP53 GATAD2A FGF2 EPAS1 CUL5 IL31RA RUVBL1 ARHGAP5 ADGRG6 RAC2 KIT BCAR1 DOCK4

Column: 41598_2018_25357_MOESM4_ESM.xlsx-Pathway_database-Unnamed_164
Caption: we queried the induced DE genes in the MSigDB database32. Nine of the top 1**5**  Supplementary table 5
Genes (222): FDFT1 KCNJ10 NFATC4 RAC1 ERBB2 INCENP UQCRH CHRM3 LAMC1 TNFRSF8 LY96 MAP3K2 KIF23 MEF2C MYO9B SIRT2 IL23A SMG5 SLC1A6 HSPA9 NRP2 PPARA CUX1 TBX2 UBA2 HSPA1B SLC8A1 CIDEA TIMM17B PCSK9 GABARAPL1 RPS9 GPR35 ELP3 ST6GAL1 PLXNB1 VCP MT2A HTR3B TGFB2 NCS1 PRKCD NUP62 NUFIP1 FGF20 CDK2AP1 COL11A1 TPRKB PPT1 MYBL2 ERCC3 CDK12 PNLIPRP1 PTPRC CLNS1A CDK16 SHROOM2 RPL17 IL4 USP2 MCL1 MMP2 GNB5 LY75 SRC GNPNAT1 ERCC5 CTBP1 MAOB GCGR MAP3K5 ERAP2 UQCRB ERN1 PIGC HDAC10 HTR7 RLF FZD6 WFDC12 NANOG RPL35 DRD2 ING4 ADGRG7 CDC40 LMO4 RGS19 MAPKAPK2 BCL10 HGD NDFIP2 CSF1 ERCC1 EGFR H4C12 KCNK3 FASTKD4 IGFBP1 GNAI2 TRIAP1 INHBB OR2T6 PIAS4 RLN2 ERAP1 SPTBN4 SSTR5 RPAIN IRF8 MED21 NUP54 HOXB5 GPR50 THG1L SLC39A6 OR4K14 CEP290 SYN3 C5AR1 SLC18A3 RNASET2 MAN1A1 FLT3LG MAP3K9 ATP6AP1 KCNRG IGF2BP2 INTS8 NUP88 TIAL1 GLIS1 NDUFV1 EHF SLC3A1 SNRPE IL10 HDAC6 PDCD6 CD3E MINK1 COL13A1 TWF2 CETP SRPK1 POU4F2 CHRNA2 SMC3 RPS8 RICTOR RRAGA NUP214 RFC2 RAB33A MAP1S RPL13 GCLC FOXO3 MAP3K20 SPCS2 PFN2 HAND1 RAP1B CREBBP AVPR2 EIF2B5 SEC13 EID2 CYFIP2 MUC20 CCR9 IRAG2 SLCO1B3 HERPUD1 NOX5 LGALS3BP SOD2 PPM1L STX7 IKBKG ENPP2 EIF2AK3 PRKCA RFC1 CD163 RAB3A DERL1 RCC1 KITLG SPC24 RPS3 SLC17A5 ARHGDIB PRKACG ZNF141 IFI6 SLC27A6 SAP18 SPN NDUFS5 UBB RUVBL2 UBE2V1 RRP1B KCNH7 CHRM5 QSOX1 PTGES3 F2 WWP1 INSL5 WASF3 IFNL1 CACNA1S RPL18 RPS2 EREG PSMD2 TAS2R14 IL5 TNFRSF21 RAF1

Column: 41598_2018_25357_MOESM4_ESM.xlsx-Pathway_database-Unnamed_165
Caption: we queried the induced DE genes in the MSigDB database32. Nine of the top 1**5**  Supplementary table 5
Genes (228): IL10 PTGER3 RUVBL2 SLC1A1 CABP2 ENO1 NTRK1 PAX8 FDPS CSPG5 CHRNA3 FGF21 PPARGC1A NDUFS7 HDAC2 PIGF MCM3AP KCNH8 SLC6A14 GPR37 PYCARD OR2T8 MAN1A2 RPL18A SEC23A SLC39A7 GPAA1 ILK EPGN MS4A2 GABARAPL2 RELA RGS2 CHRNA1 TBX3 RLN3 RPS3A ETF1 RPS2 IMPG1 ELP4 LILRA1 SRPK2 RPSA UBE2A DSN1 SLC8A2 TTK PRNP PLCE1 RPS20 CDK17 RAPGEF3 KCNK4 MYH11 SP1 CREBL2 ERBB3 SPCS3 COL17A1 IFNB1 TAS2R16 SMC4 CDK16 KIF25 RNF11 RAB14 SAP18 NECAB3 RPL13A PDIA2 GNG10 MAP3K3 DERL2 PPARD PRKCE HTR3C RFC3 KCNJ12 SPC25 RND1 EIF2AK4 PML SYN3 ORC2 SHROOM3 LEFTY1 SMG6 WASL TACR1 MYOM1 TREX2 PRKCD VDAC1 LRPPRC CIDEB PRKAG1 MYC MX1 KISS1 TMF1 MED22 ADGRG1 EREG MKNK1 HSPB1 EID2 XRCC4 HAND2 CRTAM HDAC11 PRKD1 PTMS KCTD17 SAE1 IL3 BCL2 TNK2 USP21 NFE2 CACNA2D1 CLTCL1 NEK11 NEUROD2 PSMD3 RAC2 F2R UQCRC1 GLIS3 HRAS ADGRE1 CDK4 TLR1 RAP1A CRK TIMM23 UTF1 CD40 CTBP2 MMP20 IRF4 CDC42BPA SLC3A1 CHKA COL12A1 SNCA ERN1 SYPL1 ATP6AP2 YAF2 FOXO4 H3-3B INHBA HDAC7 FMO3 TRIB3 JAZF1 UBA3 HMOX1 SAP30 CXCL1 SECTM1 MAP4K1 MAP2K1 ORAI1 ERCC2 MAPK8IP1 PNLIPRP2 NEK6 PLXNB3 KLHL27 RRAGB PFN3 ZNF154 AXIN1 SLN NUP98 STAM FZD7 SELENOS EYA1 GHRH IRF9 NUP93 MAPKAPK3 ARHGDIG SNRPF IK KISS1R RFC2 SQSTM1 CD164 WWP1 RAB35 HSPA9 MARS2 LMX1B CHRM4 ADGRD1 ERN2 ERCC6 EIF1 ST6GAL2 CHAF1A INTS9 CDCA5 GCM1 GNAI3 LY86 RPL37 ERBB2 ERF SLC5A7 HOXC13 RAB3B IL23R IL10RB RPGR KLK3 H4C13 DAD1 TRA2A SLC17A7 IMPA1 NELFE TIMELESS OR4K15 VPS4A

Column: 41598_2018_25357_MOESM4_ESM.xlsx-Pathway_database-Unnamed_166
Caption: we queried the induced DE genes in the MSigDB database32. Nine of the top 1**5**  Supplementary table 5
Genes (229): PRKCE MADCAM1 TPP1 FASTK CHAF1B STK10 RPL38 CHMP1A MAPKAPK5 NUP58 IL12B RNF144B CCRL2 KARS1 HABP4 FZD8 NDUFS8 STAG1 CACNB1 CABP5 CDK17 COL13A1 MDFI NUP42 NARF RGS21 RPL27 PSAP SRP14 RPS4X PRLHR LRCH4 COL18A1 KCNJ1 SPDYA SOCS2 ADGRE2 RPS21 SNRPG MAP2K2 CHRM5 GPR39 IL31RA EIF2AK2 RAB3A HSPA1B SLC20A1 IMPG2 PSEN1 RAP1B ENTPD1 GRAP ISG20 PNPLA3 GMEB2 CHRNA4 OR4K17 HCLS1 HSPD1 ZNF155 ATP6V0A4 FHL2 PLXNC1 MAN1B1 UQCRC2 HSPB1 CDK2AP1 IL10RB NDC80 UHRF1 P2RX1 RFC4 COG2 TIMM44 STAB1 KCNK5 CRTC1 EYA3 CREBZF SLC6A14 TAF4 SLC8A3 UBE2B RRAGC MCAT EIF2B2 WWP2 PRKCH CD19 CRKL PDIA3 JAZF1 ZBTB16 CDK5 IP6K1 NECAP2 RAB3D GRPEL1 H2AC18 MX2 RXFP1 PPARGC1A HDAC8 SLC1A2 STIM1 KCNJ14 FGF3 ERN1 NEUROG1 TGFA GNG11 TRA2B NUAK2 WIPF1 RNGTT TTN STAM2 PIGG PYY ESPL1 RNF4 MYOZ1 MAP3K20 CD74 KIF2C SAR1B NEK6 IQGAP1 BCL2L13 CTCF TCEAL1 KISS1R RHEB IFT57 ARHGEF1 TLR3 RPL14 PURA ENG SAP30 ERCC3 PPARGC1B RHOB LILRA2 ST6GALNAC6 ERC1 OR2V2 SHC1 RPS20 RIPK2 FMR1 EPS15 PFN4 PSMD4 RAPGEF4 HMOX2 DERL3 SMG7 SLC6A1 ERN2 CHRNA2 S100A12 VGLL1 TXNRD1 ERCC2 SEC24B LEP ETNK1 GPR135 JMJD1C CSRP3 SLC6A6 USP29 NFE2L1 TRIB3 SYT1 PCBD2 RND3 IL12A NMUR2 SLC39A8 SF1 PAWR POU2F1 UBA5 DAP SIK1 WNK1 NIM1K RPL19 IL13 KRAS RPL11 HDAC4 HRAS MMP3 TAS2R3 CDC42BPB MAPK8IP2 DSP LTBP2 MKNK2 MAP4K2 TACR2 MED23 CIDEC MAP3K4 EIF1B SESN1 INSR GNAQ VDAC2 GAS6 NXF3 IRF2 IL24 DAD1 RAC3 PTPA HDAC2 CDK1 EREG LEFTY2 SMAD3 GHRHR FYB1 RPS9 GFI1 TOP2A

Column: 41598_2018_25357_MOESM4_ESM.xlsx-Pathway_database-Unnamed_167
Caption: we queried the induced DE genes in the MSigDB database32. Nine of the top 1**5**  Supplementary table 5
Genes (229): TACR3 HPGD STAB2 ZFYVE9 ERCC4 FYN CDK9 MAP3K5 KNG1 UGT1A9 RNF5 RAE1 GNAS RPS21 TCF25 STAG2 HTATIP2 IL25 USP4 MAP4K3 RPS4Y1 SIAH2 ARHGEF10L GPR4 HDAC3 CACNA1I EP300 COG3 CTF1 HSPA1L CD101 PHF5A GRAP2 MMP7 CREG1 NDEL1 RASGRP2 UBA52 EIF2B5 PBX1 ERCC8 SEC24C PSEN2 SLC6A6 RASGRP1 TOP2B RPL39 IL4 MFN2 RPL15 IP6K3 COL17A1 CHM SRP19 SLC6A2 LAMA1 ERF CDC42BPG LEP GNG12 SPHK1 SNAPIN RNMT ESPL1 PRKCQ HDAC5 SCAF11 PRDM1 MAT2B IQCB1 S100A7 OR4K2 GHRL EIF5A DAXX TRNT1 KCNJ10 ERN2 SAA1 RAB4A GAST LEPR NEU4 CHRNA1 SLC1A3 P2RX2 RPL27A NUP42 RNF19A CACNB2 PSMD5 UQCRFS1 DAP3 MCL1 STAMBP RTN4RL1 RNF217 PIGH VDAC3 MOS KCNK6 SPO11 NFAT5 PIK3CA IL17C RHOB FZD9 RGR IRAK1 USF1 CUL1 GSC2 CHRNA3 RPSA F2 RXFP2 UBE2C CSF1 IRF7 RIPK3 CITED2 EPS8 SHISA5 TAS2R4 SRRM1 NFS1 RPL21 PRKCG POU4F2 CDK5RAP2 RTP1 TRIP6 JMY TPPP ERCC3 MOB1B HDAC1 RAB3B RAD1 RAD51 WNK2 STIM2 SMPD3 PDIA4 CDK5R1 SOCS3 IL17F MAP2K3 ATP6V0B PLXND1 SEC13 KNTC1 TLK1 EYA4 SYT5 ST8SIA1 RAPGEF1 PNPLA8 MARK1 OGG1 TLR4 RFC5 SARS2 SETX TGFB1 PTPA EXT1 MED26 NLK CHRNA6 AZU1 COL19A1 FIG4 MAP3K12 MYD88 OR2W1 H2AC19 HBB HDAC9 NDE1 KCNJ15 CRP GFI1B SYTL4 SIK2 MALT1 NF1 CDK2AP1 CD80 ESR2 DFFA IVNS1ABP IQGAP2 ADGRE3 LRRC4C EIF2A CD1C GPR139 SLC20A2 BCS1L LYST FGF4 KEL DYNC1I1 PPT1 ZNF157 STK11 IP6K2 YAF2 NFE2L3 IL12B RPS23 FBXL2 FOLH1 LILRA3 NAP1L1 NNT HSPD1 TAF4B ENO1 SLC7A2 SLC3A1 ZBTB32 IL12A PRLR KITLG PTDSS1 GRPEL2 OXSR1

Column: 41598_2018_25357_MOESM4_ESM.xlsx-Pathway_database-Unnamed_168
Caption: we queried the induced DE genes in the MSigDB database32. Nine of the top 1**5**  Supplementary table 5
Genes (224): GSPT2 B3GALT5 RAB3D ZNF160 HDAC4 RPS27A M6PR TRAT1 NF2 RNF7 ATP6V0C SOCS5 ERBB2 IVL CDC45 SIK3 SLC6A4 LILRB2 LHB RASGRP2 PTDSS2 DAPK1 GTF2B TAPT1 ERN2 RAD17 RPL22 H2AC20 GPR42 PAK1 RTN4RL2 TAAR5 MAP3K7 GDF10 RPA1 RXFP3 MYLK JAZF1 CRTAM HSD17B10 KCNK7 ZW10 NEDD1 GNG13 OGN SKIL COL18A1 SCG5 GABBR1 IL26 ROCK1 MAP4K4 OPA1 ERCC5 KCNJ3 TP53 GLI1 ZEB1 IL12B GNG3 FBXO11 PRM1 SLC7A4 ME3 SLC22A1 SPHK2 RPL3L USF2 FLII RPL28 KRT7 MAP3K6 RANBP2 F2R USP5 RPS24 PRKCI CCN2 TAS2R43 KCNJ11 BDKRB1 LAMA2 SRP54 RASGRF1 CUL2 YWHAH KCNA1 EXT2 CHRNA7 EIF2AK1 OR2W3 TFRC ARL1 CLCF1 TERF2 MAP2K4 IRF8 PROK1 TXNL4A PPARD MMP8 KPNA2 STK16 CREM PIGA OR4K5 PRG3 PSENEN CALCA HSPA2 MIPEP AGO1 NCAM1 NFATC1 ERG ST8SIA2 WWTR1 MRAS SART1 NNT NFIA SMPD4 FGF5 STEAP2 SDHA TBP WNK3 NOX1 SNX9 PIGK LIMK1 F2 TAC1 TGFB2 IRAK2 CD81 ERAP2 CDK9 SEC24D MARK2 P2RX3 HDAC8 RPS5 UBE2L3 RHOH COG7 TACR2 HDAC2 SMG1 UQCRH SLC7A2 PDIA5 PON2 UBE2D1 CHRNA4 RTP2 DYNC1LI2 LSAMP G0S2 NLRC4 ESRRG LDB1 RAB5A JUNB EP300 CDK6 CDKL1 SLC1A6 COL1A1 UBA6 RGS1 PRKCQ MBIP GHSR DFFB CHRNA2 IL6 ETS1 TNF IP6K3 TLR6 SIGIRR FOLR1 IL27 RAD54B GPR143 CDK8 HES6 IL18RAP IL13RA2 RPS23 TAOK1 CD1D NLRP3 USH1C MAP3K13 PBX3 EREG NEDD9 CHRNA1 NAP1L2 HTT PROK2 PIK3CB MED30 OIP5 CD151 GAN TCIRG1 HBD CACNB3 RELA SLC3A2 EIF5A2 SRSF1 CSF3 SEC23A DCBLD2 PSMD6 SFN GRB10 ZNRD2 HTATIP2 WTAP

Column: 41598_2018_25357_MOESM4_ESM.xlsx-Pathway_database-Unnamed_169
Caption: we queried the induced DE genes in the MSigDB database32. Nine of the top 1**5**  Supplementary table 5
Genes (227): GNG2 EPAS1 RAB4A RPS6 OPTN FADS1 UTF1 ESR2 ZBTB14 MAP2K6 RPL4 LARGE1 RAB5B UBE2D2 IFNL1 GLI2 SEC31A RPL24 HSPA4L HSCB CHRNA3 CDC6 PSMD7 RPS25 MCF2 F2 DGKA SLC22A13 PROKR1 MMP9 DYNLL1 RPL17 SEC24B PAK2 CTNS COLEC12 SMG5 GIP CD160 DDAH2 HSD17B11 CACNB4 KCNJ12 ROBO1 ATP6V1A HIF1A ARL6 GPS1 CD9 HDAC5 ADGRD2 TRNAU1AP TGFB2 MCOLN1 UBA52 ERN1 MMP15 KCNJ4 MED4 RPA2 PRKCG KCNMB1 RIT1 CSF2 TAC3 PTEN HTT GTF2E1 PIGO SDHB OR2Y1 SRSF11 NEK2 LAMA3 NAP1L3 YAP1 STK17A STON1 RANGAP1 KCNC4 ERBIN CLEC11A PTPA MYC TNFSF14 CALCB PIK3CD NOD1 SMARCA5 RXFP4 IL7 PTGDS GRB2 SQSTM1 ERP44 IL1A SMURF1 KAT5 RELN CDK9 SLC40A1 NLK SLC1A7 PRM2 RAD21 COL19A1 NME1 EIF2AK3 ETV1 LALBA EIF3A STAG3 CRK NUP107 TRAPPC10 PDIA6 IER3 PIGY BDKRB2 SRP68 S100A12 MAP4K5 CDK7 NOX5 TERF2IP TBX3 IFNL2 PTGDR2 FBXO2 TPD52 RTP3 P2RX4 COL1A2 POP1 PAX8 ST8SIA3 MAL DAPK2 KRT7 SLC7A4 FADD RPS24 GDF15 SEPHS1 PBX4 MAFA HBE1 UQCRHL ELANE SIK2 USP53 KALRN FSCN2 MECR JUND ETS1 LATS1 SLC7A5 SLU7 MYO3A IL15 H2BC21 HELLS WNK4 NEDD4 YY1 NEFL ERCC6 B3GALT6 TACR1 GRAP2 CUL3 CD200 CHRNA6 RALBP1 JAZF1 TAS2R5 MON2 RPL29 UBE4B OMD MARK4 CTCF TLR7 CDKL3 GABBR2 PTPRC TIMELESS NFATC2 XRCC2 IRAK3 RHOA SLC6A5 NFIL3 SMC1A SOD1 MAP3K7 SLC26A3 RPS27 TAS1R1 TRAF6 FGF6 XPO1 CDKL1 PSEN1 SCIN LHCGR CHRNB1 CHRNB2 PRNP LST1 OR4L1 CD163 FOLR2 ZKSCAN7 LIMK2 TBPL1 RGS11 LILRB3 SCLY UBA7 MAP4K2 U2AF1 CHRNA2 HES1 GAL3ST1 F2R

Column: 41598_2018_25357_MOESM4_ESM.xlsx-Pathway_database-Unnamed_170
Caption: we queried the induced DE genes in the MSigDB database32. Nine of the top 1**5**  Supplementary table 5
Genes (227): KATNA1 ROCK1 CACNG1 NUP133 OR2Z1 CCAR2 RPS26 PIK3CG MAPK12 METAP1D TMED10 NOD2 NLRC3 CHRNB3 TSC1 RAB5A TIPIN HDAC6 RPS7 MAP3K10 CUL7 MED6 RGS12 DYNLL2 HSD17B14 STMN1 GIPR GPR17 H4C14 UBQLN1 GRIA1 OCA2 RAD17 MMP16 IL16 UBE2A CXCL8 IFI16 NFE2 ZHX1 ETV7 NOTCH4 POP4 FCMR GABRA1 F2RL1 SEC24C LATS2 CUL4A XPO7 SON CDKN2A RPS29 RPS25 KAT2A PROK2 SNAPIN SRGN MAST1 DAPK3 CDKL3 CDA PSEN2 ELF4 CHRNA4 STON2 RIT2 SLA2 FGF9 HSPA9 TBPL2 TGFB1 FXN RPL26 CD226 SMURF2 COPB1 SMARCA2 ERN2 TACR2 COL2A1 PRDM1 HEXIM1 USP6 SLC41A1 XPO1 HBG2 FOLR3 LCAT NEFM STK17B GLIS1 GPR45 PRPF6 TBL1X SLC22A2 SLC7A6 UBA52 EPC1 MBL2 DGKK LARGE1 SRP72 EIF2AK4 SEH1L ATP6V1B1 RHOA MAP3K20 SMUG1 KCNMB2 GRB2 ISG15 IL1RAP TSG101 PLAGL1 MAP2K7 CSF2RA GTF2E2 KCND2 COL1A1 SMAD2 GALC PROKR2 CDKL5 SACM1L CRMP1 FBXO22 PSMD8 TAS1R2 PC ROBO2 RASSF9 ETS1 SDHC JMJD1C SAA1 B4GALT1 HIPK2 PBK GDF5 RAB5C LATS1 LPAR1 F2R GNG3 ESRRG ARL8A BEST1 FADD PIGS RAN MAP3K8 ZEB1 TLR8 LY6H KCNJ14 NAP1L4 P2RX5 SEMA6D VEZF1 CHRNA3 ZNF169 MYOD1 PHB1 SRSF2 SMG6 MAPK1 CD164 PDZD2 LAMA4 PSPN ERCC8 CAVIN2 NF1 UBB IER3 S100A8 TPD52L1 PHF21A CD163 ST8SIA4 OR4M1 PDIA3 IFNL3 NINL NFKB2 SMC4 MTX2 SLC7A5 QSOX1 CTF1 ERBB3 RPL41 ZW10 MIP CDK8 KCNJ5 TACR1 EIF3C MSMB TRPA1 FADS2 CDK11A UPF1 LILRB5 HSPA6 CHRNA7 CALCOCO1 MALT1 HES6 RDH12 RPL3 ETS2 IGF2BP2 UBE2D3 RTP4 GPS2 TNPO1 UQCRQ RPA3 RHOB CHRNB4 MCTP1 SLC22A14 IL4 RAD23A CLN6

Column: 41598_2018_25357_MOESM4_ESM.xlsx-Pathway_database-Unnamed_171
Caption: we queried the induced DE genes in the MSigDB database32. Nine of the top 1**5**  Supplementary table 5
Genes (222): VPS72 IL17A CHRNA4 TMEM8B CLOCK F2RL2 RGS18 LATS2 SLC32A1 BET1 MAPK10 MED7 CUL1 NOD1 B4GALT7 PSG1 PSMG4 NDUFS4 RPA4 ST8SIA5 COPB2 PTK2 LPAR2 HDAC7 HDAC1 CDK11B SLC22A2 MAP3K1 KIF20B PIGT UBE2E1 ETV7 SRSF3 MBP SDHD SGMS1 SSR1 KCNJ6 NUAK2 ERC1 KCNMB3 SHROOM1 H4C15 CDKN2AIP CALCR IGF2BP3 NUP153 IFI6 FBXW2 USP39 SLC7A6 HSPB1 NFATC2 IL9 MYO5B CD164 KCNE1 LDLR TACR3 RPS8 MFN2 FAS RPL27A RGN NPM1 EREG COL4A2 ZW10 CUL5 SLC7A7 GDF9 ST3GAL1 EZH2 PSENEN SKP1 HSPD1 PHF12 NFE2L1 GRIA2 TAS1R3 SNRK TOMM20 PSMD9 EDA ETV1 SLC41A2 S100A9 RPS26 ORAI1 RAB5B GBA1 NLRP12 MXI1 ROCK2 ZHX2 SST S100A1 PCK1 ERO1A SPHK1 ZNF17 DAXX RAP1A NCOA6 LAMA5 CRNKL1 OR4M2 UBE2D1 KAT5 CACNG2 RHOG CSF2RB RPS3A ELF5 CDKL5 KATNB1 EIF3D NFKBIA LSP1 FCMR RND3 TFAM WHR1 RAD23B CDK9 KAT7 PEX1 NEK2 ROCK1 MYOC MCTP2 POP7 GLP1R ATP6V1C1 LAX1 SEC24D TLR9 STX16 RPL30 GSK3A DEDD GPX1 SOD1 IL20 CD24 TMX1 MERTK P2RX7 SEC23A SLC20A1 PPARA GLIS2 SUGT1 MAP3K11 SRP9 VAPB DIABLO CIDEA CD19 TECTA FGFBP1 KCNJ15 COL1A2 PIK3R1 CHRNB2 ZWINT IL6 IFI16 RER1 NSL1 TGIF1 MAPK15 F10 RAB11A ARL8B UNC119 HSD17B4 RAD9A USP7 PRG3 MAP1S PDGFRA PLAGL1 GNG4 ADGRG1 HEY1 OR3A1 PEX16 JMY MMP17 FADD SCG2 TRPC1 MAP3K9 CXCL1 FXYD1 USP8 UBE2B CHRNB4 SMG7 GPR50 EIF2B2 CDC20 RPL5 ITGB2 HMGA1 HEXIM2 ZFX GABRA2 FRS2 GTF2F1 FARS2 SNCAIP SMARCA4 TACR2 PTAFR TREX1 MAB21L2 CHRNA6 IFNLR1 RAB6A SMAD4

Column: 41598_2018_25357_MOESM4_ESM.xlsx-Pathway_database-Unnamed_172
Caption: we queried the induced DE genes in the MSigDB database32. Nine of the top 1**5**  Supplementary table 5
Genes (222): SMARCC1 TNFRSF8 ZNF346 NUDC MAL TRPC3 IL17B ETV7 KCNIP1 ELN NUP107 HEY2 H2BC26 IDH3G ERN1 MAPK3 SGMS2 EIF3E GAA TBXA2R SPDYA ATP6V1E1 CHRNA6 RPL28 PGAP1 TGM2 NEK11 POU2F3 ZNF175 ELP3 RPS6KA4 PKD2 CRTC1 PPARGC1A CD1B KCNJ16 TOMM22 UBE2G1 VPS25 SLC7A8 IFNA2 ST3GAL2 RAP2A GABRA3 RPL6 ZWILCH RPL31 CHRNA7 LCK MAP4K1 PHF21A SUN2 NUBP1 TRPC4AP ZBTB32 MET GTF2F2 OR3A2 PIGU FASLG SELENOS P3H4 GFRA1 SPINK5 CDC23 CXCL10 ADGRG2 STK3 TGFBI ERCC2 RAB5C IL4 DFFA EVC UTS2 LTB4R DAZL MAP3K12 UBE2N SLC35B2 CUX1 USP8 NUCB2 BET1L EIF2B5 GRM2 CALCRL GLIS3 NFE2L2 CD247 GRIK1 SLC38A1 GNG5 SOD1 PCK2 COL4A3 DIRAS3 COL2A1 NMI HMGB2 VWF IL9 SRSF4 CEBPG RAD50 FBXW7 PIK3R2 UBE2C PDGFRB S100A12 ZHX3 NIN RPS27 NDUFS4 PRKCG SMG8 SMARCA5 LIPA SHROOM2 PEX10 KIN HSPB3 FARSB TP53 SERPINB6 CKAP5 IFI6 RAB6C HDAC2 OR4N2 GBA2 LAMB1 TIMELESS HDAC8 SCG5 CDKL5 HSD17B6 CSH1 FCMR ARPC5 S1PR3 MGAT2 RRAGA CDK12 PTPRC MIPEP IL17F F12 RAB14 RPL18 F2RL1 MNX1 NUP160 PSME1 SLC25A4 CHRNB3 RB1 SCG3 LGALS13 NFATC4 SPACA3 ITLN1 TALDO1 CD19 SHC1 F2RL3 EVPL FSHB PSG11 HIC1 BAAT ZMIZ2 COPE CDT1 PTEN MYBBP1A IL17C NOD2 FEV RGS19 RAD51 CHRND MED8 RHAG SSR2 TACR3 GLP2R P2RX1 MMP24 SLC22A3 RETSAT GPR52 FAS CUL2 CACNG4 IFNL1 HCST ECPAS SLC7A7 SEC31A SLC43A1 KCNK1 KCNIP3 MAPK11 FGG CDKN2AIP JUNB MCM3AP TPD52 SIK1 SSTR1 ING1 PLPP1 STX18 ROCK2 PTGER1 NFKBIB MAP3K7 TAS2R1 KCNMB4 LPAR3 SPHK1

Column: 41598_2018_25357_MOESM4_ESM.xlsx-Pathway_database-Unnamed_173
Caption: we queried the induced DE genes in the MSigDB database32. Nine of the top 1**5**  Supplementary table 5
Genes (221): SMG9 TIPIN SGPL1 LIPT1 HECTD3 TP53 TIMM10 PSG3 KIF13A RBFOX2 KCNN2 F2 LAMB2 UNC13B FASTK NUP205 HSPB7 TAS2R10 ZBTB7B GRIK2 SLC25A5 EMP1 CADM1 FDPS STK36 MDFI MAPK1 MGST2 CDK16 TFF1 MTARC2 ERP44 HGF SMC1A GABRA4 AGO1 CELA3A STEAP2 NEK4 OXSR1 MAML3 KCNJ2 ZNF18 ARR3 IFNA2 RASD1 TNNC1 SERPINB8 SCG2 F13A1 IVL SLC43A2 PLPP3 MAPK4 RAD51 PITX2 GFRA3 NUP214 SLC44A2 PLP2 USP9X GABARAP SIAH1 FAS KLHL7 COL4A4 YWHAE SEC23IP CHRNE SLC7A8 RPL18A S100A13 ST3GAL3 UPF1 CSK ZNF148 PEX12 FASLG MINK1 IL2RA ZNF638 NDP KIF11 RGS20 CD1B CD1C LPAR2 CHRNA7 STX5 IL1A KCNK3 KCNK10 NFYC ERCC3 TSC2 RHOT1 SRI SRSF5 CKLF RPS27A CYFIP1 OR3A3 NUF2 RAD17 RUNX1 FUT1 PDGFRL NFKB1 SYCP1 ING4 GMNN NPM1 SLC7A9 GTF2H1 GBA3 LIG3 EXOSC2 ZWINT UBE2D1 RHCG NUP133 CDKN1B VPS28 EVPL F2RL3 LPAR4 PTGFR RPS9 PFKFB1 PPARGC1B FES UBE2G2 GPR55 BFAR NDUFS5 RBM14 CHRNB2 RAB6A FGL1 COL4A2 H3-4 GNA11 EMG1 IL18 EIF3F HHEX PIK3R3 TRPC4 CHRNB4 SEC61A1 ATP6V1F NOD1 IFNB1 CEBPG RPL7 TOMM34 RAB1B KDM5A TP53BP2 LY75 SIK2 MEN1 MAPK12 MYH10 SMARCC2 TBXA2R SLC22A4 BACE1 TNIP1 KDM5B MAP3K13 DMPK CXCL1 P2RX2 SMARCB1 CALM3 HSD17B7 MOB1B RPL29 FLNA INHA CD28 SELP NRAS GRM3 HELLS CUL3 MAP4K2 GRIA1 RPS6KA5 SRPRA SRPK1 LIPC SHC2 FFAR1 HIF1A POU4F1 DHCR24 IL5 CDC42 MR1 CENPA SHC1 RAB7A SRGN PIGV PSME2 SQSTM1 GNG7 STAP1 JUND ZMYND11 PGS1 RAC1 NFE2L3 SSTR2 YBX3 COPG2 HNRNPA0 VIPR1 SLC38A2

Column: 41598_2018_25357_MOESM4_ESM.xlsx-Pathway_database-Unnamed_174
Caption: we queried the induced DE genes in the MSigDB database32. Nine of the top 1**5**  Supplementary table 5
Genes (222): TAF1 GRIK4 TNNC2 IFNB1 STAB1 SERPINA1 VPS36 SERPINB9 NOG HNRNPA1 NFIB SSTR3 SIK3 SHC2 F2R DNM1L TONSL CDC42BPA RPL3 NFKB2 GABRA6 COL4A3 SRSF6 NUP107 CHRNB3 PSME4 F13B CXCL8 SMARCC1 TRNAU1AP CRADD HSD3B1 GRIA2 KCNJ3 CD1D EXT1 FDXR EIF3G CHRND MAP1S FOS CD1C CDK17 NDUFS7 P2RX3 SLC30A3 RHOT2 GABBR2 DCC FFAR2 GRM8 LPAR6 CENPC YWHAG STX6 FUT3 HERC2 PCLO TAS2R13 BAG3 UBE2D2 STRADA ZRANB2 SLC44A1 CIRSR RGS21 PMF1 MAP4K3 LRP2 QRFP UBE2H USE1 IFT57 SIAH2 GNA12 RAD51B UCP1 HSPE1 FFAR1 CTLA4 CELA3A MFN2 EMP2 GNG8 HIRA TIMM13 SLC5A7 CADM3 FASLG STS ST6GAL1 S100A4 KIF15 NMI IL20 CUL4A MAPK10 RPL7A ZNF423 SGPP1 PEX13 SUMO1 KLF10 PSG4 RPSA MYO9B NUDT21 CLCA1 RRAGA LPCAT1 NUP50 H4C16 RAB6C IL2RB ERRFI1 RGMB UBA52 STK38 PLPP2 FASTK GC CYP46A1 SRPRB KCNK15 RAB29 YBX2 MAPK13 USP9Y DAD1 RASL10A SMC3 JAK2 LTB4R2 MYH6 ARRB1 PFKFB2 RBPJ KIFC3 PDK1 PHTF2 MKNK1 POU4F2 OCLN RHAG NOD2 CPAP PTPA SST NUP153 NEK6 EXOSC3 H3C1 EIF3A GPR6 RUNX3 HIP1 BMPR1A FGR CDKN2A SMAD2 SELE RPL19 SLC7A9 INHBA KCNN3 IL18BP RAC2 CSGALNACT1 SMARCD1 SMS COPZ1 OR4N4 SEC62 MAD2L1 PIK3R5 CHRNB2 GTF2H4 TKTL1 SLC25A6 MGST3 NUMA1 MPV17 TRIAP1 CD300C CALML5 TRH ZNF180 ZNF136 IL1B SHC3 LY96 SRPK2 GH1 SEC61A2 PIGY NIFK RAB30 TLE1 EML1 MAPK6 ING5 EREG KAT2A LAMB3 DHRS2 ZFHX3 HIC1 TYR MS4A1 RAD9A ATP7A KPNA2 RHOT1 FIS1 GRM4 COL5A2 FGL2 OR4A15 TRPC5 MAP3K5 RAF1 KCNMA1

Column: 41598_2018_25357_MOESM4_ESM.xlsx-Pathway_database-Unnamed_175
Caption: we queried the induced DE genes in the MSigDB database32. Nine of the top 1**5**  Supplementary table 5
Genes (216): RGS4 GABRB2 GGPS1 LTB4R NPM1 ZFPM2 MAD2L2 RHOT2 DLC1 CREB5 PPEF1 PEX14 SNAP23 SSTR4 IL9 EXT2 F2 CALY FUT4 GRM7 SHC3 KCNN4 PIKFYVE JAK3 COL5A3 CD200 PPARD MAPK14 EML2 GNGT1 SMARCC2 CDKN2AIP SLC44A2 SRSF7 CTSA NUP107 MRPL10 UBE2I UPF2 VCPIP1 DOCK1 CD1D RAB9A FOXL2 RB1 NF2 SGPP2 EXOSC7 UBE2D3 CENPE FFAR2 CHRNB4 VPS37A MAP3K9 MADD RAB36 TSC1 CSNK1D NR4A3 RBBP4 RAD51C SERPINE1 IFT57 SLC30A4 MYH7 MIPEP DDAH2 TIMM8B IL2RG ERF RAF1 TAX1BP1 LAMB4 PSG5 EMP3 PML MKNK2 SEC63 DCLK1 LYST PIGA RRAGB NUP54 ZNF148 VAMP3 STK11 S100A7 RALA FFAR3 OR4A16 EXO1 IL7 TAF1L LPL RAB7A TPR RPL8 GNA13 CALCRL HLA-A NUMA1 YWHAH PDK2 KAT7 PFKFB3 IGF1R UQCR10 ATP7B RFX3 OR4N5 ST6GALNAC2 TYRP1 NUP133 VEGFD PRG3 KIF1B OXA1L COL4A4 CD33 EIF3H NUP155 HJURP SSRP1 DAXX CDC42BPB RORB NPY TREH CISD2 FASTK STUB1 LDHD FOSB RPL32 RHCG HNRNPA2B1 MAP4K4 PSMF1 NFIC CETP GH2 STRN4 TTK SHC4 RPN1 PDCD6 NGF RPL30 P2RX4 TDG MLC1 SMAD3 CUL5 NDUFS8 KRR1 STRADB TRPC6 HSD3B2 EIF3C SEC61B NET1 IL1RN CPAP TNFRSF1A STK38L SLC6A1 KLF11 ARRB2 ZBTB7A MS4A2 MAPK8 HIF1A GTF2I FIS1 GSC2 SSR1 GPR65 SMG1 LTB SMARCA5 TAS2R14 SMARCD2 TNF FECH HIVEP3 SAP30BP CHRNB3 INHBB KCNMB1 SMS BMPR2 MAPT STX7 CLCA2 GRIN2A CDK2 GRIK1 FNTA IL1R2 ZNF184 TRHR INHA PIGZ QRFPR MAPK11 SHMT1 SEC13 CORO1C KCNK17 H3C2 GABRB1 CHRNE HIRIP3 KCNJ4 HSPH1 BAK1

Column: 41598_2018_25357_MOESM4_ESM.xlsx-Pathway_database-Unnamed_176
Caption: we queried the induced DE genes in the MSigDB database32. Nine of the top 1**5**  Supplementary table 5
Genes (216): EIF3D IL3 CHRND PRKCG DCN CDC42BPG LAMC1 SART1 BAX FOXO1 NR0B2 UBE2K PPARG TYR OR4P4 STX1B RPN2 SERPINF2 NF1 UPF3A GFUS SYNJ1 FGD1 UBA3 RABL2A IRF4 CHRNG TNP1 ERN2 NUP188 RBFOX2 MRPL12 CKAP5 RANBP9 RPL31 EZH2 POLA1 CD36 COL5A2 CDKN2B TAS2R16 TRPC1 IGF1R RRAGC KIF20B KALRN MYH9 CAMK1 RPS19 EPB41 NRTN ZNF157 RIPPLY1 TNFRSF1A MAPKAPK2 SMC4 SLC44A3 HVCN1 CD200 VIP UBE2C LPAR1 NUCB1 FOSL1 KCNK3 HLA-B PFKFB4 ZC3HC1 JAG2 MMD SOD1 PAFAH1B1 SLC30A5 PIGB UQCR11 NCF4 TRPM2 PIK3C2A SMAD4 ST6GALNAC3 HSP90AA1 PEX16 KCNMB2 CSNK1E GRM8 H3C3 TSFM CDK2AP1 EXTL1 IGFBP3 ARSB SLC6A11 CREBBP SIGIRR PSG6 P2RX5 HIRA CFD COX17 RECQL TRAK1 GK LRP1 SOS1 COL6A3 PAIP1 RGS6 LYZ CXCL8 SSR2 ATP8B1 SEC61G VPS37B MADD BNIP1 UBE2D4 SMARCD1 NIM1K MORF4L2 GPR68 DDX25 IL2 HNRNPC SMARCD3 SSTR5 SUPT16H TARDBP ZNF136 SEH1L RPL9 NFIL3 SMG5 OR4A47 RPL21 PDK3 GABRR1 DLEC1 NLK SELENOS DRD1 TIMM9 STK17A FNTA KCNQ1 MARK4 RAB29 F2R RYR1 KLF12 SHC4 GTF3A PPEF2 GNGT2 RALB SUPT7L GRIK2 FJX1 MAPK12 CETP CLCA4 ENPEP FBXL2 PIP4K2A P3H4 KCNIP3 RAD51D IL26 GRIN2B SLC44A1 INHA MAPK15 ZNF189 PSPH GABRB2 MAGT1 NUP133 PDP1 NUP62 RAB6A TRIO SRSF9 DCBLD2 S100A8 MON2 FNTB MALT1 F10 GTF2H1 EIF3I RAF1 TBX3 LTB4R2 SYVN1 KCNJ5 CALM3 LMAN1 HMGA1 XPNPEP1 CENPF CD22 FOXL2 MAP4K5 RSF1 STK4 CTSB NUP153 CX3CL1 MST1R MCM6 CHRNB4 GHRH FFAR3 NEFL GNA14 GAL3ST1 SNAP29
